Source: Rummagene, which extracts columns of genes from supplementary tables. Genes are given as human symbols even where the study used another organism, and not in the table's order.

Genes (48): RSPO3 DOK4 TGFB2 BMP5 ETV1 LDHA SLC25A6 VCAN SC5D SORBS2 NAP1L1 COL2A1 SLC8A1 TFRC CDH2 SLIT3 PTPRD MT-ND1 TECRL NGFR USP18 MYH7 TNFRSF19 ID1 IRX3 PDK1 FGF18 FIGN ENO1 KCTD12 ODAM ATP1B1 PDLIM5 TRH ID4 ENO3 C12orf75 PRSS35 FBN2 SLC25A5 QKI CLDN6 MASP1 RAB3B BMP2 ALPK2 NUDT4 FAM162A
Column: lnac002_suppl_Supplementary_Table_S1.xlsx-Sheet1-Differentially_expressed_genes_in_9_clusters_from_integrated_2D_CM_and_MCO_CM_datasets

Genes (49): PEG10 SH3BGR FXYD1 MFAP4 AQP1 MYH6 LAPTM4B CTNNB1 CRIP2 PLN FITM1 HSPB3 ADAMTS6 RAMP1 TGM2 CBX6 NRP2 MT-ND5 MB MYL3 MT-ND4L NPPA SNCA CRABP2 MT-CO2 HSPB8 LEFTY2 MYL2 MEIS2 KCNIP2 MT-CYB STARD4 TNNT2 AKR1B1 LDB3 LAD1 AP1S2 TNNC1 SCUBE3 JUN TNNI1 DKK3 POPDC2 MYL4 MYZAP ATP2A2 MT-ND3 PPP1R1A PGAM2
Column: lnac002_suppl_Supplementary_Table_S1.xlsx-Sheet1-Unnamed_1

Genes (50): PTN PRSS23 HAPLN1 PCOLCE SPARC SRPX S100A11 TAGLN ACTA2 MYH10 COL1A1 CCN2 FHL1 ACTG2 ACTB VIM ANXA2 LGALS1 TPM4 ELN TMSB4X FBN1 PENK ACTG1 BGN GEM COL3A1 PDLIM3 CALD1 IER3 GPC3 FSTL1 PLAC9 ANXA1 COL6A3 COL6A2 COL9A3 TAGLN2 DLK1 COL1A2 ASPN TPM2 ACTN1 LUM TM4SF1 FN1 MGP SLN S100A6 S100A10
Column: lnac002_suppl_Supplementary_Table_S1.xlsx-Sheet1-Unnamed_2

Genes (50): TK1 MKI67 TUBB CDKN3 PTTG1 DUT H4C3 H2AZ1 SMC4 RRM2 BIRC5 CENPN HMGN2 CENPH ARL6IP1 CCNA2 HMGB1 PCLAF ZWINT CCNB1 CENPW TUBA1B STMN1 PCNA NUCKS1 KPNA2 CKS1B DHFR CKS2 CDC20 TPX2 MAD2L1 TOP2A TMSB15A TUBB4B UBE2S GINS2 SPC24 NUSAP1 HMGB3 UBE2C UBE2T H2AX DEK TYMS CENPF PBK JPT1 CDK1 HMGB2
Column: lnac002_suppl_Supplementary_Table_S1.xlsx-Sheet1-Unnamed_3

Genes (50): S100A11 COL6A3 CDH11 APOE PHLDA1 MGP IGFBP3 THY1 SELENOP BGN SRPX VIM DLK1 COL1A1 IGF2 SPARCL1 MMP2 PCOLCE PLAC9 COL6A2 MFAP2 EMILIN1 TMSB4X RRBP1 CCDC80 COLEC11 COL1A2 DCN OLFML3 IFITM3 TIMP1 COL3A1 FCGRT ACTG1 POSTN SERPINE2 FBLN1 ISLR SPARC C7 FN1 SPRY1 FXYD5 LUM QSOX1 CCL2 PTN LGALS1 NUPR1 RAMP2
Column: lnac002_suppl_Supplementary_Table_S1.xlsx-Sheet1-Unnamed_4

Genes (48): UBE2E2 MYL3 PPP1R1A S100A8 YBX1 CRABP2 ADI1 SCP2 AP1S2 GABARAPL2 NDUFB1 NDUFC1 SKP1 ACTC1 MYL2 CSRP2 MB UBE2E1 ACOT13 MYL7 SELENOW MYOZ2 AKR1B1 APOBEC2 PTP4A3 HSPB3 MYZAP KCNIP2 PKIG CRYAB FITM1 FABP3 SH3BGR DYNLL1 PLN TNNT2 MYL9 LRRC49 XRCC4 MYL4 SMPX TNNI1 DIRAS3 TNNC1 PGAM2 PCBD1 MDH1 FTH1
Column: lnac002_suppl_Supplementary_Table_S1.xlsx-Sheet1-Unnamed_5

Genes (49): CCND1 FLT1 EDN1 MSN EGFL7 CALM1 APLNR EMCN ENG HAPLN1 PIM3 VAMP5 HLA-E TMEM88 IGFBP4 RAMP2 TM4SF18 TMSB4X S100A16 FKBP1A MARCKSL1 CDH5 GPX1 COL15A1 OIT3 ARHGDIB ESM1 TMSB10 HSPG2 PRCP TM4SF1 BAX EHD3 ITM2B TCF4 COTL1 FCGRT ESAM FABP5 CD34 KDR FSCN1 SGK1 GNG11 THY1 PLVAP SOX17 TFPI2 PCDH17
Column: lnac002_suppl_Supplementary_Table_S1.xlsx-Sheet1-Unnamed_6

Genes (49): XAGE2 EPCAM ARHGAP29 SH3YL1 CTHRC1 CD9 SLC2A1 GABRP CD24 KLF6 KRT19 IGFBP3 KRT18 CRABP1 TCIM MEST SPINT2 SPP1 TFAP2A TACSTD2 FN1 KRT8 CLDN6 COL3A1 S100A10 VAMP8 PERP IGDCC3 ERRFI1 VTCN1 IGF2 LY6E NPY SLC2A3 CLDN4 CLDN7 EPAS1 RAB25 S100A11 SPARC ANXA1 PTGES FBLN1 TGFBI HES1 COL1A1 ANXA2 SPINT1 PLAC8
Column: lnac002_suppl_Supplementary_Table_S1.xlsx-Sheet1-Unnamed_7

Genes (50): SERPINA5 FTL CYP3A7 APOE MT1X MT2A PRAP1 FGA C3 TTR IGF2 APOC1 HP TM4SF4 GPC3 APOA1 ORM1 APOC3 APOA2 AFP FABP1 ANGPTL3 HPX AKR1C1 APOA4 SERPINA6 GSTA1 ITIH1 SERPINA1 CLU VTN SCD AMBP ATF5 AHSG GC IL32 ALB CCL20 APOB FGG ALDOB RBP4 MT1E AGT TF APOH ITIH2 MGST1 FGB
Column: lnac002_suppl_Supplementary_Table_S1.xlsx-Sheet1-Unnamed_8

Genes (49): ID1 USP18 TRH SFRP1 RPL39 SLC25A6 MASP1 EEF1A1 DKK1 ANKRD1 CDH2 ZFP36L1 RPL29 COL2A1 TGFB2 ENO1 HES1 EIF3E KCTD12 ETV1 ID2 FBN2 DOK4 APOE ALPK2 SLIT3 RPS18 S100A11 ID4 RSPO3 FGF18 S100A10 ISYNA1 PRSS35 RPS8 NGFR BMP2 CCNB1IP1 CCN1 VCAN SORBS2 TNFRSF19 CLDN6 NAP1L1 SLC25A5 RAB3B CCN2 ID3 VIM
Column: lnac002_suppl_Supplementary_Table_S2.xlsx-Sheet1-Differentially_expressed_genes_in_cardiomyocytes_from_integrated_2D_CM_MCO_CM_and_MCO_Mix_datasets

Genes (48): SNCA CRABP2 LAD1 LAPTM4B MYL4 SCUBE3 MT-CYB RNF207 TNNT2 TGM2 AP1S2 CXCL12 CTNNB1 MFAP4 MFAP2 POPDC2 MT-CO2 MEIS2 MT-ND5 CBX6 ADAMTS6 TNNI1 KCNIP2 FITM1 MYL2 MYH6 DKK3 LDB3 ATP2A2 AKR1B1 MT-ND3 SH3BGR MT-ND4L NRP2 JUN PEG10 SOX4 RAMP1 STARD4 MB HSPB8 LOXL1 NPPA AQP1 HSPB3 LEFTY2 LAPTM4A MYZAP
Column: lnac002_suppl_Supplementary_Table_S2.xlsx-Sheet1-Unnamed_1

Genes (48): MYL9 TNNT2 MEST VSTM2L DLK1 FITM1 MT-CYB RBP1 IGFBP5 SOX4 FRZB IGFBP3 NRP2 MARCKS ACTA2 SCUBE3 COL3A1 CD59 LAPTM4A G0S2 SOCS3 SYT10 MDK RAMP1 MYL3 PPP1R1A LDB3 CST3 SPINT2 DKK3 AQP1 B2M JUNB MYH7B MYL4 MYL6 PEG10 MT-ND5 TSHZ2 IGF2 OLFML3 PLN IGFBP7 LTBP1 CLU BST2 PLAT LUM
Column: lnac002_suppl_Supplementary_Table_S2.xlsx-Sheet1-Unnamed_2

Genes (47): TNNI1 MYZAP CFL2 CCNG1 UBE2E1 MYL9 SCP2 FITM1 MYL7 SKP1 LRRC49 PLN SELENOW TNNT2 CSRP2 PDLIM1 MYL4 FABP3 RPS13 ACTC1 MYOZ2 HSPB1 DIRAS3 RPLP0 SMPX S100A13 FTH1 AP1S2 MB MDH1 CRYAB CAPZA2 MYL2 POLR2L MYL3 DYNLL1 PGAM2 AKR1B1 SH3BGR SDCBP XRCC4 TNNC1 HSPB3 ADI1 YBX1 PPP1R1A S100A8
Column: lnac002_suppl_Supplementary_Table_S2.xlsx-Sheet1-Unnamed_3

Genes (50): UBE2S SMC4 DUT CENPH KPNA2 S100A10 SPC24 CENPN PCNA CDK1 UBE2T MAD2L1 CENPW CDC20 HMGN2 CCNA2 JPT1 NUSAP1 UBE2C NUCKS1 TYMS PTTG1 H4C3 PCLAF TOP2A TUBB4B DHFR ARL6IP1 TUBB TMSB15A H2AX MKI67 CCNB1 BIRC5 STMN1 ZWINT HMGB3 TMSB4X CDKN3 DEK TK1 RRM2 H2AZ1 GINS2 TPX2 TUBA1B CKS2 CENPF HMGB2 CKS1B
Column: lnac002_suppl_Supplementary_Table_S2.xlsx-Sheet1-Unnamed_4

Genes (50): ID3 TUBA1B PTTG1 TUBB TAGLN TM4SF1 ACTB ACTG2 HMGB2 TYMS SRPX LOX EMILIN1 FBN1 GPC3 TGFBI SLN ELN PLAC9 S100A10 UBE2C COL9A3 S100A11 TPM4 MYH10 COL6A3 TMSB4X COL1A1 BGN LUM SPARC BIRC5 ACTG1 CALD1 ACTA2 H2AZ1 STMN1 HAPLN1 PTN H4C3 PENK COL1A2 CENPF DLK1 VIM TOP2A MGP LGALS1 PCLAF FN1
Column: lnac002_suppl_Supplementary_Table_S2.xlsx-Sheet1-Unnamed_5

Genes (49): MAB21L2 ACTG1 COL1A2 H3-3B COL3A1 FRZB CRISPLD2 PARM1 DIO3 ACTB THY1 SELENOP MDFI SPARC FBLN1 SPRY1 LIMCH1 RBP1 DLK1 PLAT MEST SOX4 MMP2 CDH11 TMSB4X TGFBI SERPINF1 IGFBP3 FLRT3 IGDCC3 LUM COL6A1 IGF2 FTL BASP1 ATP2B1 COL6A2 POSTN DCN SPON2 APP COLEC12 COL1A1 SERPINE2 COL5A1 CXCL14 PITX2 JUNB SDC2
Column: lnac002_suppl_Supplementary_Table_S2.xlsx-Sheet1-Unnamed_6

Paper: PMC11748996
